Paper: PMC4751451
Source: Rummagene, which extracts columns of genes from supplementary tables. Genes are given as human symbols even where the study used another organism, and not in the table's order.

Column: srep20877.nxml--Human_gene
Caption: Fig. S2. We identified 15 enhancers and 4 suppressors of the PR25 eye phenotype (**Table 1**)  Modifiers of PR25-mediated eye degeneration uncovered in a targeted RNAi screenTPRSEH1NUP50NUP62NUP93NUP107NUP155IPO4KPNB1KPNA3, KPNA4IPO11TNPO1XPO1RANGAP1RCC1PRMT1—PRMT7FBX010, FBX011
Genes (15): IPO11, IPO4, KPNB1, NUP107, NUP155, NUP50, NUP62, NUP93, PRMT1, PRMT7, RANGAP1, RCC1, TNPO1, TPR, XPO1
